Paper: PMC7189257
Gene lists read by software from the paper's tables and supplementary files (Rummagene). Names were converted to human gene symbols, whatever the organism studied; row order is not kept.

Column: 41598_2020_Article_63992.nxml--GeneSymbol
Caption: plot in Fig. 3A shows the results of DEseq 2 bioinformatics analysis, which revealed **1**  Top 50 DEGs (pAdj < 0.05)GJB3PPLGJB5GJB4Ms4a6bKIF26Baldh3a1TNS4C1QALRRN4CDC42EP2Ccl12AF357359RianNREPMS4A4AAIF1CKBNPR3AKAP5CD52CD248RAB3IL1C1QBC1QCmeg3SLCO4A1TMEM119Nxpe5CD72AQP5SYNPOGm20744wisp2ATP2B4LRRN2CLDN15EMILIN1cys1CHST1FRMPD1Kctd12bTUBB4ASMPD3GPR153Ms4a6cIGFBP4GPR34PEG10EPS8L2MRC1CCKVDR
Genes (45): ACOT2 ADRA2A ADTRP ANGPTL6 AVIL B4GALNT2 CATSPERD CDH22 CHAC1 COX6A2 CTH CYB5R2 DTHD1 ELOVL3 EXTL1 F5 FGF21 GADD45A GBX1 KCNMA1 LRRN3 MEF2B MEI4 NRIP2 OSTN OTUD7A P2RX3 PDZD7 PPEF1 PPP1R16B PRR32 PSPH RAB39B SH2D6 SLC4A10 SLC6A9 SLC7A11 SLC7A3 SLC7A5 SOAT2 TAF7L TENM4 TNFRSF19 TRIB3 TRIM66

Column: 41598_2020_Article_63992.nxml--GeneSymbol_1
Genes (41): AIF1 AKAP5 AQP5 ATP2B4 C1QA C1QB C1QC CCK CD248 CD52 CD72 CDC42EP2 CHST1 CKB CLDN15 EMILIN1 EPS8L2 FRMPD1 GJB3 GJB4 GJB5 GPR153 GPR34 IGFBP4 KIF26B LRRN2 LRRN4 MRC1 MS4A4A NPR3 NREP PEG10 PPL RAB3IL1 SLCO4A1 SMPD3 SYNPO TMEM119 TNS4 TUBB4A VDR
